Gene lists read by software from the paper's tables and supplementary files (Rummagene). Names were converted to human gene symbols, whatever the organism studied; row order is not kept.

Genes (11): APOA4 CD36 CUBN G6PC1 GAPDH GIP GUCA2A KHK SLC2A2 SLC2A5 SLC5A11
Column: nihms-2127427.nxml-Table_2-Gene_Symbol

Genes (395): ABCA10 ABCC2 ACAD11 ACP3 ADAM28 ADM ADPRHL1 ADRA2A AFP ALB ALDH1L1 ALDH6A1 ALDOC ANGPTL4 ANKFN1 APOA4 APOB APOBEC3A APOC3 APOL3 AQP10 AQP7 ARHGAP25 ARSL ASAH2 ATP10B ATP10D ATP8B2 AUTS2 B3GALNT1 B3GNT6 BACE2 BCAS1 BCAT1 BEGAIN BLVRA BPIFB1 BST2 BTNL2 CADPS2 CALCRL CAPN13 CAPN9 CARD11 CARD16 CASP1 CASP5 CASR CCDC183 CCDC198 CCL28 CD36 CD40 CDC25C CEACAM5 CFI CHDH CHP2 CHRNA7 CHST4 CIBAR1 CLDN15 CLDN2 CMPK2 CNKSR3 CNTN3 CPE CPM CPNE2 CPO CPS1 CRACR2A CUBN CXCL5 CYP4F2 DAPP1 DDC DDTL DEF8 DEMA1 DHDH DKK1 DKK3 DMBT1 DNAJA4 DNAJB13 DOK5 DPYD DPYSL3 DUOX2 DUOXA2 ECHDC3 EDN3 EMB EML6 ENAM ENPEP ENTPD1 ENTPD3 EPHA4 EPHA7 EPSTI1 ERICH4 ERN2 ETV1 F10 FABP6 FADS1 FAM153A FAT4 FER1L6 FLT1 FLVCR1 FN1 FOXD1 FREM2 FSIP2 G6PC1 GABRB3 GABRP GALNT14 GBP1 GBP4 GJA9 GKN1 GLS GOLM1 GPR87 GPX8 GREB1L GRIK2 GSDME GSTA1 GSTM1 GSTM2 GUCA2A HLA-DMB HNMT HOXB2 HOXC6 HS3ST2 HS3ST5 HTRA1 ICOSLG ID1 IFI16 IFI27 IFI44L IFI6 IFITM1 IFITM2 IFITM3 IGFBP2 IKZF2 IL18R1 IL1R1 IL20RA IL6R IL7 INPP5J IRAG2 ITGA5 ITGA7 KCNMA1 KIF12 KIF5A KIRREL1 KLK1 KRT16 KYNU LACC1 LAMA1 LCN2 LDHB LGALS9 LIFR LMO4 LRAT LTK LYPD6 LYPD6B MALRD1 MARCKSL1 MATN2 MBOAT2 MCTP1 MDN1 MEIS1 MITF MLN MLPH MLXIPL MRO MS4A10 MSN MST1 MT1G MTSS1 MUC1 MUC5AC MUCL3 MYEOV MYO5C NAAA NAALADL1 NAB2 NAGS NCALD NELL2 NEU1 NKX6-3 NLRP6 NMB NPNT NRG4 NTN4 OAS2 OAS3 OASL OLFM4 ONECUT3 OSMR OTC PANK1 PCDH7 PCK1 PCLO PCP4L1 PDE7B PDK3 PDZK1IP1 PEG10 PHKA2 PHLPP2 PI3 PIEZO2 PIGZ PITPNM3 PKHD1 PKLR PLA2G7 PLB1 PLXDC2 PMP22 PNCK PON3 PPM1H PPP1R1C PPP1R3C PPP1R9A PRICKLE1 PRICKLE2 PRODH PROM2 PTAFR PTGER2 PTPRN2 QKI RAB17 RAB3B RASAL1 RASEF RASGRP1 RBMS1 REEP6 REG1A REG1B REG3A REG4 REPS2 RHBDL2 SACS SCARB1 SCEL SDR42E1 SELENOP SEMA3E SEMA6D SEMG1 SEMG2 SERPINA3 SERPINB3 SERPINB4 SERPINB7 SFRP5 SFTA2 SGCE SHH SI SLC11A2 SLC13A2 SLC15A3 SLC16A7 SLC22A4 SLC23A1 SLC26A2 SLC26A5 SLC28A1 SLC2A10 SLC2A12 SLC2A2 SLC2A5 SLC37A4 SLC38A5 SLC39A5 SLC44A5 SLC46A1 SLC51B SLC5A1 SLC5A11 SLC5A4 SLC6A14 SLC6A4 SLC6A8 SLC7A11 SLC7A9 SLC9A4 SLITRK6 SLPI SMIM24 SMLR1 SNCG SNX18 SOAT2 SOSTDC1 SOX21 SPESP1 SPINK1 SPINK5 SPON1 SPTSSB SRD5A3 SSUH2 ST3GAL5 ST3GAL6 STARD8 STK32A STS STUM STYK1 SYT16 SYTL5 TAC3 TACSTD2 TAT TBX10 TDP2 TDRD5 TEX11 TFEC TFF1 TIPE1 TLR1 TMCO4 TMEM154 TMEM156 TMEM198 TMEM236 TMEM25 TMEM252 TMEM253 TMIGD1 TRIM31 TRIM36 TRIP13 TRPA1 TRPM6 TSEN2 TSPAN33 TSPAN7 TUBAL3 UGT2A3 UGT2B10 UGT2B7 UNC93A UPK3A UST UTRN VAV3 VCAN VNN2 VSIG1 VSIG2 WDR49 WIPF3 WNK2 WWC2 XAF1 XPNPEP2 YBX2 ZDHHC11B ZG16 ZNF300 ZNF334 ZP2
Column: NIHMS2127427-supplement-Supplemental_Table_S1.xlsx-G1_vs_G2_DEstat-GeneName; NIHMS2127427-supplement-Supplemental_Table_S1.xlsx-G1_vs_G2_DEstat-GeneSymbol

Genes (18): CASP5 CEACAM7 CXCL5 DDX43 DNAJA4 EIF1AY FAM153A GABRB3 GKN1 LGALS9C PCLO PKHD1L1 REG1B RPS4Y1 RRM2 SLC44A5 SPOCK2 VSNL1
Column: NIHMS2127427-supplement-Supplemental_Table_S1.xlsx-G1_vs_G3_DEstat-GeneName; NIHMS2127427-supplement-Supplemental_Table_S1.xlsx-G1_vs_G3_DEstat-GeneSymbol

Genes (362): ABCC2 ABHD6 ABI3BP ACAD11 ACADSB ACE ACSF2 ADA2 ADAM28 ADH1C ADRA2A AKAP19 ALDH6A1 ALOX5AP ALPI AMIGO1 AMN ANGPTL4 ANKFN1 ANKRD6 AOAH APOBEC3A APOC2 AQP3 AQP5 AQP7 ASAH2B ASPHD1 ATP10D ATP2A3 AUTS2 B3GALNT1 B4GALNT2 BAMBI BCAS1 BCAT1 BEGAIN BHLHE41 BICDL1 BMF BMP8B BNIP3 BPIFB1 BST1 BTNL2 C17orf78 C1QL1 CA12 CACHD1 CAPN13 CAPN8 CAPN9 CARNS1 CASR CCDC198 CD36 CDC14A CDC25C CEACAM20 CEMIP CFI CHDH CHGB CLCA4 CLDN15 COL4A1 COTL1 CPO CPS1 CRACR2A CREB3L1 CUBN CYP2B6 CYP2J2 DCTD DDX3Y DDX43 DEMA1 DEPDC7 DHDH DKK1 EDN3 EIF1AY EMB EML6 EMP2 ENAM ENPEP ENTPD1 ENTPD3 EPHA7 EPHA8 EPN3 EPS8L1 ERN2 ETV1 F10 FABP2 FADS6 FAM13A FAM151A FAM174B FBXO17 FER1L6 FLT1 FLVCR1 FN1 FOXQ1 FREM2 GABRA2 GABRE GABRP GBP4 GCHFR GIPC1 GK GLRX GPX2 GSTM3 GUCA2A HID1 HK1 HLA-DMA HLA-DMB HLA-DRA HMCN2 HS3ST5 HSD3B1 HTRA1 HUNK ID1 IFI16 IFITM3 IKZF2 IL17RB IL18R1 IL1R1 IL33 IL6R IRAG2 IRAK3 ITGA7 ITGBL1 ITPRID1 KCNMA1 KDM5D KHK KIAA1549L KLF2 KLK1 KYNU LACC1 LAMA1 LGALS2 LGALS9 LIFR LIPA LOXL4 LYPD6 LYPD6B MAF MALRD1 MAN1A1 MARCKSL1 MATN2 MBOAT2 MDN1 MEIS1 MITF MKRN3 MLN MLPH MME MOGAT2 MPP1 MS4A15 MST1 MUC5AC MUCL3 MXRA7 MYEOV MYO5C NAAA NAB2 NAGS NBPF8 NDRG2 NEK3 NEU1 NEURL1B NHS NKAIN3 NKX6-3 NME4 NRG4 NTN4 NUPR2 OAS2 OASL OLFM4 ONECUT3 PANK1 PAQR5 PAQR7 PCDHA1 PCDHA10 PCDHA11 PCDHA13 PCDHA2 PCDHA3 PCDHA4 PCDHA5 PCDHA6 PCDHA7 PCDHA8 PCDHA9 PCDHAC1 PCDHAC2 PCLO PCP4L1 PDE4C PDK1 PDK3 PDK4 PDZD7 PEPD PHKA2 PHLPP2 PIEZO2 PITPNM3 PKDCC PLA2G7 PLAAT2 PLCB1 PLOD2 PLXNB3 PMP22 PNLIPRP2 PON3 PPP1R1C PPP1R9A PRICKLE1 PROM2 PROS1 PSCA PTCHD1 PTGIS PTPN22 PYGL PYROXD2 RAB17 RAB37 RAB3B RAB6B RASAL1 RASEF RBMS1 RBP2 RBP4 RBPMS2 RCAN2 REEP6 RPS4Y1 SACS SCARB1 SCEL SCPEP1 SEC16B SEMA6C SEMA6D SERPINA1 SERPINB10 SERPINB2 SERPINB9 SFRP5 SGCE SGK1 SGK3 SGSM3 SHBG SHH SLC11A2 SLC13A1 SLC16A10 SLC17A8 SLC17A9 SLC22A4 SLC23A1 SLC26A2 SLC26A5 SLC28A2 SLC2A10 SLC2A13 SLC2A2 SLC2A5 SLC36A1 SLC37A4 SLC39A5 SLC51B SLC5A1 SLC5A11 SLC5A12 SLC5A4 SLC6A14 SLC6A19 SLC6A4 SLC6A8 SLC7A9 SLC9A4 SNPH SPESP1 SPINK1 SPINK5 SPMIP11 SPOCK2 SSUH2 SSX2IP ST3GAL6 STEAP3 STN1 STUM SULT1A2 SUSD2 SYNE1 SYNE3 SYT16 TAC3 TAT TBX10 TCN2 TENM4 TEX11 TFEC TINAG TMEM176A TMEM198 TMEM236 TMEM25 TMEM37 TMEM92 TMIGD1 TMT1A TP63 TRHDE TRPM6 TSPAN33 TSPAN7 TSPO TTC36 TTC39A USP9Y UST UTRN VAV3 VSIG1 VSIG2 WDR49 WWC2 XKRX YBX2 ZFY ZNF681
Column: NIHMS2127427-supplement-Supplemental_Table_S1.xlsx-G2_vs_G3_DEstat-GeneName; NIHMS2127427-supplement-Supplemental_Table_S1.xlsx-G2_vs_G3_DEstat-GeneSymbol

Genes (774): A2M ABCC12 ABLIM1 ABTB3 ACTR3B ADAM28 ADAMTS9 ADGRF5 ADGRL2 ADPGK AGAP9 AGBL3 AGR3 AKAP13 ALCAM ALG10B ALG1L2 ALK ALLC ALX4 ANK1 ANK3 ANKDD1B ANKEF1 ANKFN1 ANKRD23 ANKRD31 ANKRD45 ANKRD6 ANKRD62 ANKS1B ANO3 ANTXR1 ANXA10 AOPEP APBA1 APOBEC1 APP APTX AREG ARFGAP1 ARHGAP24 ARHGAP25 ARHGAP39 ARL15 ARL4A ARMC9 ARNT ARPP21 ARRDC3 ARSG ARV1 ASIC2 ASPHD2 ATG16L2 ATP8B4 AUTS2 B3GLCT B3GNT2 BANF2 BANK1 BARX2 BCAM BCAT1 BCL2 BEND5 BLM BMPER BRD9 BRINP1 BRINP3 BTBD3 BTC BTNL3 C13orf42 C1QL2 C3orf49 C4BPA C5orf46 C6orf118 C7orf33 C8A CABLES1 CABP7 CACNA2D3 CADM2 CADPS2 CALCRL CAPN11 CAPN13 CAPN9 CAPS2 CBLB CCDC158 CCDC59 CCDC60 CCDC68 CCKAR CCR3 CCR6 CCSER2 CD300C CD69 CD96 CDC50B CDCA2 CDH17 CDH18 CDH19 CDH20 CDH26 CEP78 CFAP54 CFL2 CHD6 CHFR CHODL CHRNA7 CHRNB3 CIDEB CISD2 CITED1 CKAP2 CKMT2 CLDN10 CLDN20 CLMP CMIP CNBD1 CNOT1 CNTN3 COL5A2 COLEC10 CORIN COX11 CPNE4 CPQ CRISP2 CRPPA CSNK1G3 CSRP1 CST5 CTBP2 CTNNA2 CUL2 CWC22 CWC27 CWF19L2 CXCL5 CYB561 CYP2R1 CYRIA DAB1 DACH1 DAPK2 DAW1 DAZL DCC DCLRE1C DCTD DCUN1D2 DDAH1 DDX10 DDX18 DDX4 DEFB4B DGKB DHODH DHRS7B DIO2 DIPK2A DISP1 DMD DMRT2 DNAH14 DNAJB13 DNAJC1 DNASE1 DOCK1 DOCK2 DOK5 DPPA5 DPYD DPYSL2 DPYSL3 DSCAML1 DSEL DTNBP1 DUSP10 DUSP2 DUT DYNC1H1 DYNLRB2 E2F7 EBF2 ECHDC3 EDA2R EEA1 EFCAB6 EGFLAM EGFR ELAPOR2 ELAVL2 EML6 EN1 ENOX1 ENPP5 ENPP6 EPB41L3 EPC2 EPHA4 EPHA7 EPS15 ERLIN1 ESR1 ETV1 EXO1 EXT1 EYA2 F8 FABP5 FABP6 FAM135B FAM170A FAM20A FAM241A FAM25C FAM3B FAM47B FAM76B FAR2 FAT4 FBN1 FBXO33 FCRL3 FCRL4 FCRL5 FGF13 FGF9 FHAD1 FHIP2A FMR1NB FN1 FNDC3A FOXK1 FOXP1 FREM2 FRMD4A FRZB FSCB FSHB FSTL5 FXYD5 FYB2 GABRB3 GABRG2 GADD45B GALNT14 GAS2L3 GATAD1 GBA3 GBP1 GBP4 GDF7 GIMAP4 GKN1 GKN2 GLRA1 GLT1D1 GLUD2 GNPDA2 GOLGB1 GOT2 GP6 GPM6A GPR137B GPR151 GPR176 GPR3 GPR45 GRAMD1B GRAMD2B GRIK2 GRIN2A GRIP1 GRM3 GRXCR1 GSTT2B GTF2H2C GUCY1A2 GXYLT1 GYPA GYS2 HBS1L HEMK2 HLA-DRB1 HLA-DRB5 HMGB4 HNRNPM HPGD HRNR HS3ST2 HS3ST5 HSDL1 HSPB8 HTR1E HTRA3 HYAL4 IBTK ICA1 IGF1 IKZF2 IL15 IL17D IL19 IL1R1 IL1R2 IL1RAP IL2 IL31RA IL7 IL7R IMMP2L IMPG1 INPP5A INSIG1 INTU IPMK IQCF6 IQCK IQUB IRAG2 ITFG1 ITPRID1 JAKMIP2 JCAD JKAMP KBTBD2 KCNIP1 KCNJ3 KCNJ6 KCNU1 KCNV1 KCTD12 KCTD16 KDR KHDRBS3 KIAA0825 KIF3B KIF4B KLF4 KLHDC7A KLHL32 KLK2 KLRC2 KLRF1 KNL1 KPNA2 KRABD4 LAMA2 LCORL LDLRAD4 LHFPL6 LIFR LIG4 LIN52 LMBRD1 LMOD3 LMX1B LOC124906010 LORICRIN LOXHD1 LPCAT1 LRATD2 LRFN2 LRRC49 LRRC70 LRRTM3 LRTM1 LUZP2 LY96 LYL1 LYPD6B LYPD8 LYZL1 MACROD2 MAP3K21 MAP7 MAPK10 MAPK4 MAPRE1 MARCKS MARCO MAST2 MBL2 MBOAT1 MCTP1 ME3 MEIKIN MEIS2 METTL4 MGAT4D MICAL2 MICU1 MICU3 MID1 MLIP MMP17 MMUT MON1B MPEG1 MPZL1 MROH1 MRPL19 MRPL36 MRPS9 MS4A18 MSR1 MTERF1 MTHFR MTRES1 MYH4 NAA20 NABP2 NALF1 NARS2 NAV3 NCAM1 NCOR2 NDUFAF6 NDUFB9 NEB NEDD1 NEDD4L NEK10 NEK6 NELL1 NEUROG3 NFAM1 NFATC1 NHLRC3 NKAIN2 NKAIN3 NKX2-6 NKX6-2 NKX6-3 NLRP6 NMBR NMNAT2 NMUR2 NOG NPHS2 NPSR1 NPTX2 NPY1R NPY4R NPY5R NR2F2 NRBF2 NRIP1 NRXN3 NUBPL NUDT12 NUTM2B NWD2 OCA2 OCSTAMP OPCML OPRM1 OR10G2 OR10J4 OR10V1 OR10W1 OR4E1 OR7G3 OSMR OTOGL OVCH1 OVOL2 OXER1 PACRG PAK5 PAM PAPPA PARD3B PBX1 PCDH17 PCDH7 PCDHAC2 PCDHGA7 PCGF6 PCP4 PCTP PDE1C PDGFC PHKA2 PHLDA1 PICALM PIEZO2 PIGZ PIMREG PIWIL1 PKHD1 PKIB PLCB1 PLCB4 PLCZ1 PLEKHG1 PLEKHM3 PLG PLPP4 PMP2 PMS1 POM121L12 POMC POPDC3 POU3F4 POU4F2 PPARGC1A PPFIA2 PPFIBP1 PPM1L PPP1R12B PPP1R17 PPP1R2C PPP1R3A PPP2R1B PPP2R2B PRICKLE1 PRKAR2B PRR16 PRXL2A PSD2 PSMG1 PTBP2 PTHLH PXDNL QKI RAB38 RALBP1 RALYL RAPGEF4 RASA2 RASA3 RASGRP1 RASSF9 RAVER2 RBBP8 RBFOX1 RBM19 RBM43 RBM46 RCBTB2 RCL1 REG3A REG3G REP15 RGS17 RNLS ROBO1 RORA RPAP2 RPE RPL22L1 RS1 RTN4 RTTN RWDD1 RWDD4 S1PR3 SACS SBF2 SCAF8 SCARF2 SCIMP SCN8A SCRG1 SDK1 SDR42E1 SEC61G SECISBP2L SELENOK SELENOP SEMA3C SEMA6D SEPTIN14 SEPTIN2 SERPINB11 SERPINB12 SERPINB3 SERTAD4 SESN3 SETMAR SGCE SGK3 SHC3 SHISA2 SHISA6 SHROOM2 SKAP2 SLC10A2 SLC16A7 SLC1A3 SLC25A24 SLC26A5 SLC2A10 SLC35F3 SLC39A11 SLC4A7 SLC66A2 SLC6A5 SLC8A1 SLCO3A1 SLF1 SLFN5 SLITRK1 SMARCA1 SMARCA2 SMCO4 SMTNL1 SMYD3 SNCAIP SNTB1 SNTG1 SNX16 SNX19 SNX8 SORBS2 SORCS2 SOX2 SOX5 SPACA1 SPAG17 SPATA31D1 SPECC1 SPEF2 SPIB SPIN2A SPINK13 SPINK14 SPINK6 SPINK9 SPOCD1 SPRED2 SPRY1 SSR1 SSR3 ST6GAL1 ST6GALNAC3 STAM2 STARD13 STAU2 STC1 STK26 STK31 STK32A STK32B STK38 STMND1 STOX2 STPG2 SULF1 SUSD4 SV2C SVOPL SYF2 SYNDIG1 SYNE1 SYT1 SYT16 SYT4 TAB2 TAC1 TACC2 TAMM41 TAS1R2 TBC1D19 TBC1D2 TBX10 TBX3 TCF4 TCIM TEK TEKT1 TENM4 TENT5A TERB2 TEX26 TFPI TIAM1 TLE1 TLE2 TMEM135 TMEM154 TMEM196 TMEM45A TMEM72 TMEM74 TMEM87B TMPRSS13 TMPRSS5 TMTC2 TMX4 TNFSF11 TNIP3 TNKS2 TNR TNRC18 TOX TP63 TPM1 TRABD2A TRAF3IP2 TRIM42 TRIM62 TRO TRPC4 TRPS1 TSEN2 TSHZ2 TSLP TSN TSPAN9 TSPYL5 TTC8 TTPA TTYH3 TUBA3E TUSC3 TVP23C-CDRT4 UFL1 UGT2B4 URI1 VAV2 VAV3 VCAM1 VCX VCX2 VCX3B VSIG1 VSTM2A WASF3 WDR75 WDR93 WNT3 WSCD2 WT1 WWOX WWP2 XKRX YTHDC2 ZBED1 ZBP1 ZBTB18 ZBTB40 ZBTB8B ZDHHC2 ZFAT ZFP64 ZMAT4 ZNF133 ZNF28 ZNF365 ZNF454 ZNF468 ZNF507 ZNF618 ZNF648 ZNF677 ZNF681 ZNF704 ZNF717 ZNF726 ZPLD1
Column: NIHMS2127427-supplement-Supplemental_Table_S2.xlsx-DBA_G1_vs_G2_diffbind_p0_05_f2-Nearest_Ensembl

Genes (777): A2M ABCC12 ABLIM1 ABTB3 ACTR3B ADAM28 ADAMTS9 ADGRF5 ADGRL2 ADPGK AGAP9 AGBL3 AGR3 AKAP13 ALCAM ALG10B ALG1L2 ALK ALLC ALX4 ANK1 ANK3 ANKDD1B ANKEF1 ANKFN1 ANKRD23 ANKRD31 ANKRD45 ANKRD6 ANKRD62 ANKS1B ANO3 ANTXR1 ANXA10 AOPEP APBA1 APOBEC1 APP APTX AREG ARFGAP1 ARHGAP24 ARHGAP25 ARHGAP39 ARL15 ARL4A ARMC9 ARNT ARPP21 ARRDC3 ARSG ARV1 ASIC2 ASPHD2 ATG16L2 ATP8B4 AUTS2 B3GLCT B3GNT2 BANF2 BANK1 BARX2 BCAM BCAT1 BCL2 BEND5 BLM BMPER BRD9 BRINP1 BRINP3 BTBD3 BTC BTNL3 C13orf42 C1QL2 C3orf49 C4BPA C5orf46 C6orf118 C7orf33 C8A CABLES1 CABP7 CACNA2D3 CADM2 CADPS2 CALCRL CAPN11 CAPN13 CAPN9 CAPS2 CBLB CCDC158 CCDC59 CCDC60 CCDC68 CCKAR CCR3 CCR6 CCSER2 CD300C CD69 CD96 CDC50B CDCA2 CDH17 CDH18 CDH19 CDH20 CDH26 CEP78 CFAP54 CFL2 CHD6 CHFR CHODL CHRNA7 CHRNB3 CIDEB CISD2 CITED1 CKAP2 CKMT2 CLDN10 CLDN20 CLECL1 CLMP CMIP CNBD1 CNOT1 CNTN3 COL5A2 COLEC10 CORIN COX11 CPNE4 CPQ CRISP2 CRPPA CSNK1G3 CSNK2A2IP CSRP1 CST5 CTBP2 CTNNA2 CUL2 CWC22 CWC27 CWF19L2 CXCL5 CYB561 CYP2R1 CYRIA DAB1 DACH1 DAPK2 DAW1 DAZL DCC DCLRE1C DCTD DCUN1D2 DDAH1 DDX10 DDX18 DDX4 DEFB4B DGKB DHODH DHRS7B DIO2 DIPK2A DISP1 DMD DMRT2 DNAH14 DNAJB13 DNAJC1 DNASE1 DOCK1 DOCK2 DOK5 DPPA5 DPYD DPYSL2 DPYSL3 DSCAML1 DSEL DTNBP1 DUSP10 DUSP2 DUT DYNC1H1 DYNLRB2 E2F7 EBF2 ECHDC3 EDA2R EEA1 EFCAB6 EGFLAM EGFR ELAPOR2 ELAVL2 EML6 EN1 ENOX1 ENPP5 ENPP6 EPB41L3 EPC2 EPHA4 EPHA7 EPS15 ERLIN1 ESR1 ETV1 EXO1 EXT1 EYA2 F8 FABP5 FABP6 FAM135B FAM170A FAM20A FAM241A FAM25C FAM3B FAM47B FAM76B FAR2 FAT4 FBN1 FBXO33 FCRL3 FCRL4 FCRL5 FGF13 FGF9 FHAD1 FHIP2A FMR1NB FN1 FNDC3A FOXK1 FOXP1 FREM2 FRMD4A FRZB FSCB FSHB FSTL5 FXYD5 FYB2 GABRB3 GABRG2 GADD45B GALNT14 GAS2L3 GATAD1 GBA3 GBP1 GBP4 GDF7 GIMAP4 GKN1 GKN2 GLRA1 GLT1D1 GLUD2 GNPDA2 GOLGB1 GOT2 GP6 GPM6A GPR137B GPR151 GPR176 GPR3 GPR45 GRAMD1B GRAMD2B GRIK2 GRIN2A GRIP1 GRM3 GRXCR1 GSTT2B GTF2H2C GUCY1A2 GXYLT1 GYPA GYS2 HBS1L HEMK2 HLA-DRB1 HLA-DRB5 HMGB4 HNRNPM HPGD HRNR HS3ST2 HS3ST5 HSDL1 HSPB8 HTR1E HTRA3 HYAL4 IBTK ICA1 IGF1 IKZF2 IL15 IL17D IL19 IL1R1 IL1R2 IL1RAP IL2 IL31RA IL7 IL7R IMMP2L IMPG1 INPP5A INSIG1 INTU IPMK IQCF6 IQCK IQUB IRAG2 ITFG1 ITPRID1 JAKMIP2 JCAD JKAMP KBTBD2 KCNIP1 KCNJ3 KCNJ6 KCNU1 KCNV1 KCTD12 KCTD16 KDR KHDRBS3 KIAA0825 KIF3B KIF4B KLF4 KLHDC7A KLHL32 KLK2 KLRC2 KLRF1 KNL1 KPNA2 KRABD4 LAMA2 LCORL LDLRAD4 LHFPL6 LIFR LIG4 LIN52 LMBRD1 LMOD3 LMX1B LOXHD1 LPCAT1 LRATD2 LRFN2 LRRC49 LRRC70 LRRTM3 LRTM1 LUZP2 LY96 LYL1 LYPD6B LYPD8 LYZL1 MACROD2 MAP3K21 MAP7 MAPK10 MAPK4 MAPRE1 MARCKS MARCO MAST2 MBL2 MBOAT1 MCTP1 ME3 MEIKIN MEIS2 METTL4 MGAT4D MICAL2 MICU1 MICU3 MID1 MLIP MMP17 MMUT MON1B MPEG1 MPZL1 MROH1 MRPL19 MRPL36 MRPS9 MS4A18 MSR1 MTERF1 MTHFR MTRES1 MYH4 NAA20 NABP2 NALF1 NARS2 NAV3 NCAM1 NCOR2 NDUFAF6 NDUFB9 NEB NEDD1 NEDD4L NEK10 NEK6 NELL1 NEUROG3 NFAM1 NFATC1 NHLRC3 NKAIN2 NKAIN3 NKX2-6 NKX6-2 NKX6-3 NLRP6 NMBR NMNAT2 NMUR2 NOG NPHS2 NPSR1 NPTX2 NPY1R NPY4R NPY5R NR2F2 NRBF2 NRIP1 NRXN3 NUBPL NUDT12 NUTM2B NWD2 OCA2 OCSTAMP OPCML OPRM1 OR10G2 OR10J4 OR10V1 OR10W1 OR4E1 OR7G3 OSMR OTOGL OVCH1 OVOL2 OXER1 PACRG PAK5 PAM PAPPA PARD3B PBX1 PCDH17 PCDH7 PCDHAC2 PCDHGA7 PCGF6 PCP4 PCTP PDE1C PDGFC PHKA2 PHLDA1 PICALM PIEZO2 PIGZ PIMREG PIWIL1 PKHD1 PKIB PLCB1 PLCB4 PLCZ1 PLEKHG1 PLEKHM3 PLG PLPP4 PMP2 PMS1 POM121L12 POMC POPDC3 POU3F4 POU4F2 PPARGC1A PPFIA2 PPFIBP1 PPM1L PPP1R12B PPP1R17 PPP1R2C PPP1R3A PPP2R1B PPP2R2B PRICKLE1 PRKAR2B PRR16 PRXL2A PSD2 PSMG1 PTBP2 PTHLH PXDNL QKI RAB38 RALBP1 RALYL RAPGEF4 RASA2 RASA3 RASGRP1 RASSF9 RAVER2 RBBP8 RBFOX1 RBM19 RBM43 RBM46 RCBTB2 RCL1 REG3A REG3G REP15 RGS17 RNLS ROBO1 RORA RPAP2 RPE RPL22L1 RPSA2 RS1 RTN4 RTTN RWDD1 RWDD4 S1PR3 SACS SBF2 SCAF8 SCARF2 SCIMP SCN8A SCRG1 SDK1 SDR42E1 SEC61G SECISBP2L SELENOK SELENOP SEMA3C SEMA6D SEPTIN14 SEPTIN2 SERPINB11 SERPINB12 SERPINB3 SERTAD4 SESN3 SETMAR SGCE SGK3 SHC3 SHISA2 SHISA6 SHROOM2 SKAP2 SLC10A2 SLC16A7 SLC1A3 SLC25A24 SLC26A5 SLC2A10 SLC35F3 SLC39A11 SLC4A7 SLC66A2 SLC6A5 SLC8A1 SLCO3A1 SLF1 SLFN5 SLITRK1 SMARCA1 SMARCA2 SMCO4 SMIM38 SMTNL1 SMYD3 SNCAIP SNTB1 SNTG1 SNX16 SNX19 SNX8 SOD2 SORBS2 SORCS2 SOX2 SOX5 SPACA1 SPAG17 SPATA31D1 SPECC1 SPEF2 SPIB SPIN2A SPINK13 SPINK14 SPINK6 SPINK9 SPOCD1 SPRED2 SPRY1 SSR1 SSR3 ST6GAL1 ST6GALNAC3 STAM2 STARD13 STAU2 STC1 STK26 STK31 STK32A STK32B STK38 STMND1 STOX2 STPG2 SULF1 SUSD4 SV2C SVOPL SYF2 SYNDIG1 SYNE1 SYT1 SYT16 SYT4 TAB2 TAC1 TACC2 TAMM41 TAS1R2 TBC1D19 TBC1D2 TBX10 TBX3 TCF4 TCIM TEK TEKT1 TENM4 TENT5A TERB2 TEX26 TFPI TIAM1 TLE1 TLE2 TMEM135 TMEM154 TMEM196 TMEM45A TMEM72 TMEM74 TMEM87B TMPRSS13 TMPRSS5 TMTC2 TMX4 TNFSF11 TNIP3 TNKS2 TNR TNRC18 TOX TP63 TPM1 TRABD2A TRAF3IP2 TRIM42 TRIM62 TRO TRPC4 TRPS1 TSEN2 TSHZ2 TSLP TSN TSPAN9 TSPYL5 TTC8 TTPA TTYH3 TUBA3E TUSC3 TVP23C-CDRT4 UFL1 UGT2B4 URI1 VAV2 VAV3 VCAM1 VCX VCX2 VCX3B VSIG1 VSTM2A WASF3 WDR75 WDR93 WNT3 WSCD2 WT1 WWOX WWP2 XKRX YTHDC2 ZBED1 ZBP1 ZBTB18 ZBTB40 ZBTB8B ZDHHC2 ZFAT ZFP64 ZMAT4 ZNF133 ZNF28 ZNF365 ZNF454 ZNF468 ZNF507 ZNF618 ZNF648 ZNF677 ZNF681 ZNF704 ZNF717 ZNF726 ZPLD1
Column: NIHMS2127427-supplement-Supplemental_Table_S2.xlsx-DBA_G1_vs_G2_diffbind_p0_05_f2-Gene_Name

Genes (221): ABCA7 ABTB3 ADAM28 ADAMTS18 ADGRD1 ADORA2A ADPGK AGA AGAP9 AKAP13 ALLC ALOX5AP ANKDD1B ANKFN1 APOBEC4 ATOH1 ATP5PO B3GLCT BARD1 BICRA BNIP2 C7orf33 CACNB2 CAMK2D CBLN2 CCBE1 CCDC68 CCSER1 CDH11 CDH2 CDH8 CFAP144 CFL2 CHAC1 CHODL CHRNA7 CHST3 CMTR1 CNTN3 CNTN6 CNTNAP2 CRISPLD2 CRYL1 CTBP2 CWC22 CXCL5 CYBRD1 CYRIA DAAM1 DDX43 DEMA1 DHX57 DIPK2A DLGAP1 DMRT2 DNAJC8 EFHB EGFLAM ENAM ENGASE EPHA4 EXO1 EXOC3L2 EYA1 FAM13C FAM180A FAM25C FAM3B FAM47A FAM76B FSCB FZD9 GABRB3 GCFC2 GRAMD1B GRID2 GTF2H2C GTF3C6 ICA1 ICE1 IDO2 IL21R IL22RA2 IL33 IL37 IMPA2 IRS2 KBTBD8 KCNIP4 KCNMB2 KRTAP10-6 KRTAP5-4 LAPTM4A LDB2 LGALS9C LIFR LRP12 LRRC27 LY96 MARCKS MEI4 MMP17 MYBPC3 NAA20 NBPF11 NBPF26 NCOR2 NEDD1 NELL1 NID2 NKAIN2 NKAIN3 NOTCH2NLR NRP2 NSMAF NUP214 OBP2B OCA2 OLFM3 OLIG3 OPCML OXER1 PAM PAPPA PCBD2 PCDH19 PCDH7 PCDHGB4 PCDHGB6 PCDHGB7 PCLO PCP4 PDE1C PGBD2 PHTF1 PLCG2 PPP1R14C PRB1 PRDM9 PRICKLE1 PRXL2A PSG4 PTPN5 PTPRD PTPRG PXDN RAB17 RABGAP1 RABL3 RAP2A RBM46 RBPMS2 RCSD1 RGS5 RHOB RIMKLB RNF24 RPL22L1 RTL3 RTTN RWDD1 SCML4 SCOC SEMA3D SEMA6D SGK3 SIK1 SLC35F3 SLC37A1 SLC66A2 SLC6A5 SLFN11 SLITRK6 SMAD7 SMARCA1 SMARCA2 SMURF2 SNAI2 SNX16 SNX7 SPMIP7 SPOCD1 SPOCK3 SPRR4 SPTBN4 STAB2 SWT1 TAL1 TANC2 TBC1D2 TBC1D32 TBX3 TECRL TENM3 TENM4 TMEM47 TNRC6A TPO TSPYL5 TSSK1B UBE2T UBE2V2 UPK3BL1 URI1 VSNL1 VTCN1 WDR93 XPO7 YTHDF3 ZBED1 ZCCHC3 ZFP42 ZNF185 ZNF415 ZNF428 ZNF429 ZNF45 ZNF518B ZNF629 ZNF726 ZNF827
Column: NIHMS2127427-supplement-Supplemental_Table_S2.xlsx-DBA_G1_vs_G3_diffbind_p0_05_f2-Nearest_Ensembl

Genes (224): ABCA7 ABTB3 ADAM28 ADAMTS18 ADGRD1 ADORA2A ADPGK AGA AGAP9 AKAP13 ALLC ALOX5AP ANKDD1B ANKFN1 APOBEC4 ATOH1 ATP5PO B3GLCT BARD1 BICRA BNIP2 C7orf33 CACNB2 CAMK2D CASP12 CBLN2 CCBE1 CCDC68 CCSER1 CDH11 CDH2 CDH8 CFAP144 CFL2 CHAC1 CHODL CHRNA7 CHST3 CMTR1 CNTN3 CNTN6 CNTNAP2 CRISPLD2 CRYL1 CTBP2 CWC22 CXCL5 CYBRD1 CYRIA DAAM1 DDX43 DEMA1 DHX57 DIPK2A DLGAP1 DMRT2 DNAJC8 EFHB EGFLAM ENAM ENGASE EPHA4 EXO1 EXOC3L2 EYA1 FAM13C FAM180A FAM25C FAM3B FAM47A FAM76B FAM90A10 FSCB FZD9 GABRB3 GCFC2 GPR21 GRAMD1B GRID2 GTF2H2C GTF3C6 ICA1 ICE1 IDO2 IL21R IL22RA2 IL33 IL37 IMPA2 IRS2 KBTBD8 KCNIP4 KCNMB2 KRTAP10-6 KRTAP5-4 LAPTM4A LDB2 LGALS9C LIFR LRP12 LRRC27 LY96 MARCKS MEI4 MMP17 MYBPC3 NAA20 NBPF11 NBPF26 NBPF8 NCOR2 NEDD1 NELL1 NID2 NKAIN2 NKAIN3 NOTCH2NLR NRP2 NSMAF NUP214 OBP2B OCA2 OLFM3 OLIG3 OPCML OXER1 PAM PAPPA PCBD2 PCDH19 PCDH7 PCDHGB4 PCDHGB6 PCDHGB7 PCLO PCP4 PDE1C PGBD2 PHTF1 PLCG2 PPP1R14C PRB1 PRDM9 PRICKLE1 PRXL2A PSG4 PTPN5 PTPRD PTPRG PXDN RAB17 RABL3 RAP2A RBM46 RBPMS2 RCSD1 RGS5 RHOB RIMKLB RNF24 RPL22L1 RTL3 RTTN RWDD1 SCML4 SCOC SEMA3D SEMA6D SGK3 SIK1 SLC35F3 SLC37A1 SLC66A2 SLC6A5 SLFN11 SLITRK6 SMAD7 SMARCA1 SMARCA2 SMURF2 SNAI2 SNX16 SNX7 SPMIP7 SPOCD1 SPOCK3 SPRR4 SPTBN4 STAB2 SWT1 TAL1 TANC2 TBC1D2 TBC1D32 TBX3 TECRL TENM3 TENM4 TMEM47 TNRC6A TPO TSPYL5 TSSK1B UBE2T UBE2V2 UPK3BL1 URI1 VSNL1 VTCN1 WDR93 XPO7 YTHDF3 ZBED1 ZCCHC3 ZFP42 ZNF185 ZNF415 ZNF428 ZNF429 ZNF45 ZNF518B ZNF629 ZNF726 ZNF827
Column: NIHMS2127427-supplement-Supplemental_Table_S2.xlsx-DBA_G1_vs_G3_diffbind_p0_05_f2-Gene_Name

Genes (1472): A2M A4GNT ABCB7 ABCC11 ABCC12 ABCC6 ABI2 ABI3BP ACAA2 ACADL ACAT1 ACER2 ACKR1 ACKR4 ACO1 ACP3 ACP7 ACTL7B ACVR1C ACVR2A ADAM22 ADAM28 ADAMTS12 ADAMTS18 ADAMTS2 ADAMTS6 ADAMTSL4 ADARB1 ADCY10 ADCY8 ADGRF5 ADGRG2 ADGRL2 ADGRL4 ADH7 ADO ADORA2A AFP AGA AGBL3 AGR3 AGTPBP1 AHCYL1 AIRIM AKT3 ALG1L2 ALK ALLC ALS2CL ALX1 ALX4 AMFR AMMECR1L AMOT ANGPT1 ANK2 ANK3 ANKEF1 ANKK1 ANKRD30A ANKRD30B ANKRD31 ANKRD45 ANKRD6 ANO2 ANO3 ANO4 ANO5 ANXA10 ANXA5 APBA1 APBB2 APLF APOBEC1 APOBEC3G APP APTX ARAP2 ARHGAP24 ARHGAP25 ARHGAP8 ARHGEF10L ARID5A ARL11 ARL15 ARL4A ARL4C ARL5A ARL8B ARLN ARRDC3 ARSG ASAH1 ASAH2 ASAP1 ASB1 ASB7 ASIC2 ASMT ATG10 ATG7 ATIC ATOH1 ATOSA ATP1A1 ATP2C2 ATP6V1C2 ATP8A1 ATP8B4 ATXN1 ATXN7L1 AUTS2 AWAT2 B3GALNT1 B3GALT2 B3GLCT B3GNT2 BAMBI BANK1 BARD1 BBS9 BCAT1 BCL11B BDKRB2 BDNF BECN2 BEND5 BHLHA15 BHLHE40 BICC1 BLM BMPER BMPR1B BPNT2 BRAF BRINP1 BTBD3 BTC BTNL3 C13orf42 C1QL2 C4orf17 C5orf46 C6 C6orf163 C6orf58 C6orf89 C7orf33 C8B CA8 CABLES1 CABS1 CACNA2D1 CACNA2D3 CACNB4 CADM1 CADM2 CADM3 CADPS CADPS2 CALCRL CAMK1D CAPN11 CAPRIN1 CAPS2 CARM1 CARMIL1 CASD1 CBLB CBLN2 CBLN4 CC2D1B CCBE1 CCDC170 CCDC185 CCDC198 CCDC34 CCDC50 CCDC54 CCDC59 CCDC60 CCDC88A CCDC91 CCKAR CCL1 CCL25 CCNB3 CCR3 CCSER1 CCSER2 CCZ1B CD22 CD226 CD244 CD69 CD96 CDC14A CDC23 CDC50B CDCP1 CDH11 CDH12 CDH18 CDH19 CDH2 CDH20 CDH22 CDH26 CDH6 CDH8 CDIN1 CDKAL1 CDYL CENPE CENPF CENPU CFAP144 CFAP298 CFAP299 CFAP46 CFAP47 CFAP54 CFAP95 CHAC1 CHD6 CHD7 CHFR CHID1 CHL1 CHODL CHPT1 CHRNA7 CHRNB3 CHRNB4 CHST10 CHST8 CIMAP3 CIPC CIROZ CIT CLCA2 CLDN23 CLEC16A CLEC2D CLEC3A CLEC7A CLIC5 CLMP CLNK CLSTN2 CMKLR1 CMPK2 CMTR1 CMYA5 CNGA3 CNNM1 CNTLN CNTN3 CNTN5 CNTN6 CNTNAP2 COG2 COG7 COL22A1 COL23A1 COLEC10 COQ2 COX7B2 CPA3 CPAP CPNE4 CPQ CRACR2A CRB1 CRB2 CREB3L2 CREB5 CREM CRISP2 CRISPLD2 CRPPA CRTAM CSE1L CSMD1 CSNK1G3 CSNK2A3 CST7 CSTF2 CTBP2 CTSB CTSL CUL2 CWC22 CWC27 CWF19L2 CXXC4 CYB561 CYB5D2 CYLD CYP26B1 CYP2E1 CYP2J2 CYP2R1 CYP4F3 CYRIA DAB1 DAB2IP DACH1 DAP DAPK2 DAW1 DAZL DCC DCLK2 DCLRE1C DCTD DCTN1 DCUN1D1 DDC DDX18 DDX4 DDX43 DEFB4B DENND1B DEPDC1 DERA DET1 DEUP1 DGKB DGKK DHODH DHRS7B DHX35 DHX57 DIPK1A DIPK2A DKK2 DLC1 DLG2 DLG5 DLGAP1 DMAC1 DMD DMRT2 DNAH12 DNAH3 DNAI7 DNAJB13 DNAJC1 DNAJC5B DOCK1 DOCK10 DOCK2 DOCK8 DOK1 DOK5 DPH5 DPP10 DPYSL2 DPYSL3 DRC11 DRD1 DSC1 DSEL DTNB DTNBP1 DTX1 DUSP3 DUSP4 DUT DYNAP DYNC1H1 DYNLT5 DZIP1L E2F7 E2F8 EBAG9 EBF2 ECH1 ECHDC3 EDA2R EDARADD EFCAB6 EGFR EGLN3 EHBP1 EID1 EIF3D EIF3E EIPR1 ELAPOR2 ELF4 ELK3 EMC2 EMCN EML6 EN1 ENAM ENC1 ENGASE ENPP6 ENTREP1 EPB41L3 EPB41L5 EPHA3 EPHA7 EPHB1 EPM2A EPS15 ESRRB ETAA1 ETV1 EVI5 EXOC1L EXT1 EYA1 EYA2 EZH2 F11 F13A1 F13B F8 FABP6 FAM107B FAM124A FAM135B FAM153A FAM167A FAM169A FAM170A FAM171B FAM181A FAM20B FAM222A FAM241A FAM47A FAM76B FAM78B FAN1 FAR2 FAT4 FBL FBLN1 FBN1 FBXO15 FBXO33 FBXO40 FBXW4 FCAR FCER1A FCRL3 FCRL4 FEZ2 FEZF1 FEZF2 FGF14 FGF20 FGGY FIGN FIGNL1 FIGNL2 FKBP4 FLT1 FN1 FNDC3A FNDC3B FOXC1 FOXD4L5 FOXK1 FOXL2NB FOXN2 FOXN3 FOXP1 FREM2 FRMD4A FRMD6 FRMD7 FRZB FSD1L FSHB FUZ FYB1 GABRB2 GABRG1 GABRG2 GALNT14 GAP43 GARIN2 GAS7 GATAD1 GBA3 GBP1 GBP4 GCFC2 GCLC GCNT1 GCNT4 GDF10 GFOD2 GHITM GIMAP4 GIPC2 GJA8 GJD2 GKN1 GKN2 GLIS3 GLP2R GLRA1 GLRB GLT1D1 GML GNAI1 GNPDA2 GOLGA1 GOLPH3 GOPC GP6 GPAM GPAT4 GPATCH2 GPCPD1 GPM6A GPR137B GPR151 GPR176 GPR3 GPR45 GPR88 GPRIN3 GRAMD2A GRAMD2B GRAPL GRID2 GRIK2 GRIN2A GRM3 GRXCR1 GSE1 GSG1L GSTM1 GSTT2B GTF2I GUCY1A2 GZMB H2BC15 H3-3A HACD3 HAO1 HAS2 HASPIN HAVCR1 HBS1L HCN1 HDAC9 HDGFL1 HEMK2 HEPACAM HEY1 HFM1 HHAT HIVEP3 HMCN1 HNRNPD HNRNPM HRH1 HRH2 HRNR HS3ST3A1 HS3ST5 HS6ST1 HSDL1 HSPB8 HTR1E HTR4 ICA1 ICE1 ICOS IDO2 IFITM2 IFT57 IFT70A IGF1 IGFBP7 IGSF11 IKZF2 IL10 IL12RB2 IL15 IL17D IL1R1 IL1R2 IL1RAP IL1RN IL2 IL21R IL33 IL34 IL37 IL7R IMMP2L IMPG1 IMPG2 INPP5A INSIG1 INSIG2 INTS9 INTU IPMK IPO8 IQCF6 IQSEC1 IRAG2 IRF2 IRF4 IRX5 ISCU ITGA4 ITGBL1 ITIH2 ITPR1 ITPRID1 JAKMIP2 JAM3 JARID2 JCAD JPH3 KAZN KBTBD12 KBTBD8 KCNA5 KCNC2 KCNE4 KCNH3 KCNH8 KCNIP1 KCNJ11 KCNJ6 KCNK13 KCNMA1 KCNMB2 KCNU1 KCTD12 KCTD16 KDF1 KDM2A KDM3B KDM4C KHDRBS3 KIAA0825 KIAA1217 KIF26B KIF2A KIF3B KIF4B KIFAP3 KITLG KLC2 KLF13 KLF14 KLF4 KLF6 KLHDC7A KLHL12 KLHL13 KLHL14 KLHL29 KLHL32 KLKB1 KLRC2 KLRD1 KLRF1 KLRF2 KLRG1 KRABD4 KRT80 KYNU L3MBTL4 LAMA2 LARGE1 LARP4B LBP LCORL LDB2 LETM2 LHFPL6 LHX9 LIFR LIMCH1 LIN28B LIPI LMTK2 LMX1B LNPK LOC124906010 LONRF2 LORICRIN LOXL4 LPP LRATD2 LRFN2 LRIG1 LRP1B LRR1 LRRC40 LRRC49 LRRC4C LRRC55 LRRC58 LRRC74A LRRN1 LRRTM3 LSM8 LUZP2 LY96 LYL1 LYPD6 LYPD6B LYRM1 LYRM7 LYZL1 LYZL4 MAB21L2 MACROD2 MAGEB5 MAGED1 MAGED2 MAGOHB MAMDC2 MAP2 MAP3K21 MAP3K8 MAP9 MAPK10 MARCO MAS1 MAS1L MATN2 MBL2 MBOAT1 MBOAT2 MCC MCTP1 MCTP2 MDFIC MDFIC2 ME3 MECR MED17 MED27 MED9 MEGF6 MEIS2 MEP1B METTL21A MFF MFSD1 MFSD6 MGARP MICAL2 MICU3 MIMS2 MINPP1 MLIP MLLT10 MMP16 MMP17 MOCS1 MORF4L1 MOV10L1 MPP7 MPZL1 MRLN MROH5 MRPL15 MSANTD2 MSR1 MSRB2 MTERF1 MTMR2 MTMR6 MUC15 MUC16 MUC5AC MUSK MYBPC3 MYH1 MYH10 MYH13 MYO16 MZT1 N4BP1 N4BP3 NAA30 NAB1 NARS2 NAT2 NBAS NBPF11 NBPF15 NCALD NCAM1 NCKAP5 NCKAP5L NDUFA5 NDUFAF5 NDUFAF6 NDUFB9 NEB NECAB1 NECTIN3 NEDD1 NEFL NFYB NHLRC3 NIPAL3 NKAIN1 NKAIN2 NKAIN3 NKX6-2 NKX6-3 NMBR NME9 NMNAT2 NMUR2 NNMT NOBOX NOD2 NOG NOL4 NOPCHAP1 NOS1 NPSR1 NPTX2 NPY1R NPY5R NR1H4 NR5A2 NRBF2 NREP NRF1 NRG1 NRP2 NRXN1 NRXN3 NSD1 NSMAF NSMF NT5C NTF3 NUAK1 NUBPL NUDT12 NUDT21 NUP214 NWD2 NXN NXPE2 NXPH1 OBP2B OCA2 OMG OPCML OPRM1 OPTC OR10A3 OR10V1 OR10W1 OR2F1 OR4B1 OR4F5 OR6B3 OR7G3 OSBPL8 OSMR OSTF1 OTOF OTOGL OTOL1 OVCH1 OVOL2 OXCT1 OXER1 P3H2 PAAF1 PACRG PAG1 PAK5 PALLD PAPPA PAPSS1 PAQR5 PARD3 PARD3B PARD6G PARP8 PARVB PAX6 PAX9 PCARE PCBD2 PCDH17 PCDH18 PCDH19 PCDH7 PCDHAC2 PCDHGB4 PCGF5 PCLO PCP4 PCTP PDCL2 PDE10A PDE1A PDE4B PDE7B PDGFC PDHX PDZRN3 PEG10 PGBD2 PGD PGPEP1L PGS1 PHACTR1 PHACTR4 PHF5A PHIP PHLDA1 PHLPP1 PHTF1 PHTF2 PIBF1 PICALM PIEZO2 PIGM PIGN PIMREG PIP5K1C PKHD1 PLA2G12B PLA2G5 PLA2R1 PLAC1 PLB1 PLCB1 PLCG2 PLCZ1 PLEKHG1 PLEKHM1 PLEKHM3 PLG PLIN2 PLPP4 PLXDC2 PMCH PMFBP1 PNLIPRP3 PNMA8B POLE4 POPDC1 POPDC3 POU1F1 PPA1 PPARGC1A PPFIA2 PPM1L PPP1R12B PPP1R14C PPP1R2B PPP1R2C PPP1R3A PPP1R9A PPP2R1B PPP2R2B PPP2R2C PRAM1 PRB1 PRDM11 PRDM9 PRELID2 PREX1 PRICKLE1 PRICKLE2 PRKAR2B PRKCH PRL PRLR PRMT2 PROS1 PRPF39 PRPS2 PRR16 PRTG PRUNE2 PSAT1 PSEN1 PSMG1 PSMG4 PTCHD1 PTGR3 PTGS1 PTHLH PTPN3 PTPRA PTPRB PTPRM PTPRS PURG PXDN PXDNL QPCT RAB12 RAB17 RAB27A RAB28 RAB35 RAB37 RAB38 RAB3C RABGAP1L RABL2A RAD51B RAD54L2 RAG2 RALBP1 RALYL RAP1GAP RAP2A RAPGEF5 RARB RARG RASA3 RASD1 RASEF RASGEF1B RASGRP1 RASL10B RASSF5 RBBP8 RBCK1 RBFOX1 RBFOX2 RBM19 RBM43 RBPMS2 RCAN2 RCC2 REC114 REG3A REG3G RELL1 REP15 RERGL RFC3 RFTN1 RGMB RGS1 RGS5 RHAG RHBDL2 RHOB RHOBTB2 RHOH RHOU RIF1 RIMKLB RIN2 RMDN2 RNF122 RNF20 RNF217 RNF6 RNGTT RNLS ROBO1 ROBO2 RPAP2 RPE RPP30 RPRD1A RPS29 RPTN RRP12 RS1 RSPO4 RSRC1 RTL3 RTN4 RTP1 RUFY3 RUNDC1 RUNX1 RUNX1T1 RWDD4 S100A10 S1PR3 SACS SALL1 SAMD13 SAMD5 SATB1 SBK1 SCAF8 SCAI SCARB1 SCARF2 SCEL SCG2 SCGB2A1 SCGB3A1 SCHIP1 SCML1 SCML4 SCN8A SDHAF4 SDK1 SDR42E1 SEC14L3 SEC61G SEMA3A SEMA3D SEMA3E SEMA6D SEPTIN14 SERPINB12 SERPINB2 SERPINB3 SERPINE2 SESN3 SETMAR SGCE SH2D1A SH3BP4 SHB SHC3 SHISAL1 SHLD1 SIM1 SIN3A SIRAL2 SIX2 SKAP2 SKP2 SLC10A2 SLC13A1 SLC15A2 SLC16A7 SLC1A3 SLC22A24 SLC25A1 SLC25A16 SLC25A26 SLC26A5 SLC27A6 SLC2A10 SLC2A13 SLC2A2 SLC35E3 SLC35F3 SLC35F5 SLC39A11 SLC4A7 SLC5A12 SLC5A7 SLC6A5 SLC71A2 SLC75A1 SLC7A9 SLC8A1 SLCO3A1 SLCO4A1 SLF1 SLFN12L SLFN5 SLITRK1 SLMAP SLTM SMARCA1 SMARCA2 SMCO4 SMIM20 SMPD3 SMURF2 SNAI2 SNAP25 SNCAIP SNRNP27 SNTB1 SNUPN SNX13 SNX16 SNX29 SNX31 SNX7 SNX8 SOBP SOCS6 SOX5 SP4 SPACA1 SPAG17 SPATA13 SPATA16 SPATA18 SPATA19 SPATA31D1 SPATA7 SPECC1 SPEF2 SPIN2A SPINK13 SPINK14 SPINK5 SPINK6 SPINK7 SPINK9 SPMIP3 SPOCK3 SPP1 SPPL2C SPRED2 SPRY1 SPRY2 SPTAN1 SRSF10 SSH1 SSR3 ST3GAL6 ST6GAL1 ST6GALNAC3 ST7 STAM2 STAU2 STC1 STEEP1 STK17A STK26 STK32A STK38 STON2 STOX2 STPG2 STRA6 STT3B SULF1 SULF2 SUPT20H SUSD4 SVIP SVOPL SWT1 SYCE2 SYNE1 SYT1 SYT16 SYT17 SYT4 SYT6 SYTL5 TAB2 TAF1L TAFA5 TAL1 TALDO1 TANC2 TAS1R2 TASP1 TBC1D2 TBC1D32 TBX20 TBX3 TCEA1 TCP11 TECRL TECTB TEK TEKT1 TENM4 TENT5A TENT5C TES TEX36 TFAP2B TFEC TGFB3 TGM6 THBS1 THBS2 THNSL1 THSD4 THSD7A THSD7B TIAM1 TIMP3 TLE1 TLK1 TLN2 TLR5 TMCO5A TMEM106B TMEM11 TMEM114 TMEM117 TMEM132B TMEM132E TMEM14C TMEM154 TMEM242 TMEM270 TMEM273 TMEM47 TMEM64 TMEM74 TMEM87B TMOD3 TMPRSS11D TMTC2 TMTC3 TMX4 TNC TNFRSF19 TNFRSF8 TNIP3 TNRC18 TOX3 TPBG TPD52 TPGS2 TRABD2A TRAPPC10 TRAPPC12 TRIM36 TRIM62 TRIML1 TRIML2 TRMT5 TRMU TRO TRPC4 TRPM2 TRPM3 TRPS1 TSHZ2 TSKS TSLP TSN TSPAN12 TSPAN9 TSPYL5 TTC17 TTC24 TTC27 TTC29 TTC8 TUSC3 TUT7 TXLNB TXNDC5 TXNDC8 TXNL1 UBE2U UBE2V2 UBE3B UBL4B UBP1 UBR3 UBXN2B UFL1 UFM1 UGT2B4 UPK1B UPK3BL1 UQCC5 URI1 UROC1 USH2A USP14 UTP23 VASH1 VAT1L VAV2 VAV3 VCAM1 VCF1 VCX VCX2 VLDLR VPS13B VPS8 VSIG1 VSTM2A VWA3B VWA5B2 VWA8 WASF3 WBP1L WBP4 WDPCP WDR11 WDR27 WDR72 WFDC2 WLS WNK1 WNT3 WSCD2 WT1 WTIP WWC2 WWOX WWP2 XKR6 XKRX XPO7 XRCC2 XTBD1 ZBED1 ZBED3 ZBTB20 ZBTB24 ZBTB40 ZBTB8B ZCCHC8 ZDHHC2 ZEB1 ZFAT ZFHX3 ZFP42 ZFP64 ZFP82 ZMAT3 ZMAT4 ZNF185 ZNF236 ZNF254 ZNF277 ZNF281 ZNF302 ZNF365 ZNF423 ZNF428 ZNF431 ZNF45 ZNF454 ZNF496 ZNF507 ZNF521 ZNF595 ZNF618 ZNF621 ZNF648 ZNF681 ZNF692 ZNF704 ZNF706 ZNF717 ZNF726 ZNF736 ZNF750 ZNF770 ZNF81 ZNF814 ZNF827 ZNF83 ZNF846 ZNG1B ZNRF4 ZP2 ZSCAN20 ZSCAN23 ZSWIM2
Column: NIHMS2127427-supplement-Supplemental_Table_S2.xlsx-DBA_G2_vs_G3_diffbind_p0_05_f2-Nearest_Ensembl

Paper: PMC12700635 (part 1 of 2)
